Paper: PMC12096174
Source: Rummagene, which extracts columns of genes from supplementary tables. Genes are given as human symbols even where the study used another organism, and not in the table's order.

Column: CNS-31-e70448-s006.docx-0-Antibodies
Genes (14): AIF1, BCL11B, CSPG4, CUX1, DLX2, GFAP, MBP, NEUROD1, OLIG2, PECAM1, PPP1R1B, RBFOX3, SATB2, SOX10
